Paper: PMC10972586
Gene lists read by software from the paper's tables and supplementary files (Rummagene). Names were converted to human gene symbols, whatever the organism studied; row order is not kept.

Column: jciinsight-9-176556-s269.xlsx-Fig5_S5_fold_changes-gene
Genes (42): CXCL1, TNFRSF9, KITLG, LTA, TNFSF10, CXCL11, CCL11, CXCL5, CCL23, CST5, CXCL10, IL7, CCL25, IL18, CCL19, STAMBP, TNF, CD40, TNFSF11, CXCL6, HGF, CXCL9, IL10, CCL3, AXIN1, TNFRSF11B, TNFSF12, ADA, CCL20, CCL4, CD6, OSM, VEGFA, TNFSF14, DNER, CD244, CD8A, CXCL8, CD5, CX3CL1, CDCP1, CCL28
